Source: Rummagene, which extracts columns of genes from supplementary tables. Genes are given as human symbols even where the study used another organism, and not in the table's order.

Genes (2196): YWHAQ, CRCT1, NBEA, CLYBL, SBSN, NHERF1, NDC80, NUP43, PIGW, HLA-DRB1, DSG1, CENPW, RNF152, ANG, TMEM140, FAH, ZW10, MAP3K9, KLK6, CDCA5, SORL1, ETFRF1, ABL2, TCAF1, KPNA4, CRB3, AMIGO1, TRAF1, TMEM98, POLR3G, CAVIN2, UBAC2, IL18R1, DOCK5, ABTB3, SLCO1A2, SYTL3, ADHFE1, NPM3, SLC35F3, CX3CR1, ANO1, SAAL1, GALNT9, HES2, RPS10, DDIAS, IL20RA, DLX2, SLC17A9, KRT16, GINS4, OXCT1, CFAP20DC, VPS37D, CDK2, CXADR, APLF, H1-5, CIT, NPTX1, H4C1, NEMP1, RNF44, ZNF835, PKP3, CDC20, FAT4, TSPAN9, PFAS, NSMCE4A, BLM, SMURF2, H3C2, ADH1C, CPSF3, NUP107, HJURP, CENPE, MELK, LUZP2, AGMAT, TYMS, ZNF425, CALCOCO1, MTHFR, PCNA, FERMT1, LRP8, BUB1, CEACAM6, MKX, LIN9, RNF13, PLA2G4E, MTBP, TXNIP, CFAP52, KLRG2, GAB2, NCAPG2, DPF1, RPS6KL1, TDP1, PIPOX, CPAP, DAPK1, SMAP2, HASPIN, CFAP221, STIP1, UBE2T, CDT1, CHRNA5, SAMD5, CBFB, C1S, FJX1, RAB25, MPP1, RAB3B, NSUN2, LLGL2, PLAUR, SBSPON, METTL24, PRADC1, TUBB3, NCCRP1, KRT15, BAALC, NEGR1, RELN, PKN3, MAOA, IL17RE, RNF150, OBSL1, CXCL8, HMGA2, SPACDR, CLCNKB, SKA1, DERL3, HSBP1L1, RAET1L, CFAP418, KRTAP1-5, POTEJ, DUSP5, KIFC3, GRHL3, TEX10, CKAP2L, CTSV, PLK1, ITGA10, SLC6A11, CENPO, SUV39H2, IL6, ORC6, DEPDC1, POLA1, GLYATL1, UBE2C, PIK3C2G, PPP1CA, C12orf56, BMP6, GPR19, RFC2, PYGL, LRRC23, PRPH, PCSK7, NCBP1, BCS1L, AK5, CFAP300, FLVCR1, TMPO, ERBB2, HCAR3, TSPAN8, FANCG, AARD, PDGFC, PLXDC2, PLEKHN1, SWAP70, GJA3, HLA-DOA, RANBP3L, KCND3, MMP7, FGF5, FAM241B, HSPH1, DCLRE1B, THOC3, CASP2, AGR2, MMP10, EDN1, TBC1D1, H2AC8, ADAM23, CIMAP3, SEC14L2, TCF7, FHL5, ATAD5, ATP6V0A4, ACTL6A, COL13A1, RBM3, FAM89A, MACROD2, PI4K2B, PASK, CLIC3, TMPRSS11E, GNPNAT1, NUF2, USP10, BMP3, ERCC6L, HS3ST2, SFR1, TMEM185A, ATP12A, UBE2S, CCT2, SLC7A7, BUB1B, DGKG, TTF2, LAMB4, PGM2, ABRACL, STIL, NOTUM, LETM2, DCSTAMP, NAPG, APBA1, FIGNL1, IFITM1, DSCAM, DRC11, SMIM19, DGKI, TRIM22, CYSLTR2, RAC2, MTHFD1, ODAPH, ABCE1, RNF175, POTEE, ST14, TLCD3B, WFDC2, SRSF5, NUP62, SYCP2, GSPT1, PSKH1, GABARAPL2, CDK5R1, ABHD11, EREG, NTN5, CYP4F11, KREMEN2, COX7C, DLX3, PXN, CGA, RAD51AP1, TRIP13, LIMCH1, ABCA8, RIN1, NET1, CALML5, CYBRD1, ZGRF1, SHMT1, SKA3, PCSK2, XYLB, ABCG2, SPTBN5, PDK4, MYO5B, IRS2, SYT12, SYNJ2, H2BC14, ADAM8, SH2D3A, TFPI2, IFI6, TCF7L2, SIRT4, CCND1, NME5, TMEM17, CD80, TMEM205, LHX8, PHLDA1, QTGAL, DIAPH1, BIRC2, ATOH8, LAMC2, KIFC1, SETBP1, FLG, DOP1B, ANP32E, PHLDA3, ADCY8, FAM20B, RARRES2, MYLK2, PRR11, S100A9, PRR15L, H2AC4, GTSE1, FIBIN, THBS2, RGS5, UBASH3B, LAYN, LHFPL6, MSTN, SLC19A1, SOSTDC1, MTMR6, NATD1, FIBCD1, FMOD, KDF1, TMEM97, CDH24, RPS6KA1, PCCB, CYP39A1, IVL, MMP3, HPDL, DDX39A, ZSWIM4, IL1A, TMEM131, RNFT2, CEP57L1, SAE1, GJB4, METTL25B, WDFY2, TIPIN, HAUS8, TMEM106A, LRRN2, MYO19, HMMR, NETO2, TCEA2, TSPAN3, HMGB2, IL20RB, SLC34A2, FASN, CDKN3, CYP3A5, BAIAP2L2, ZNF396, PBXIP1, TTPA, FBN1, LIN54, PAQR4, RANBP1, H2AZ1, SPOCD1, SOX15, ERCC6, LY75, ARSJ, TMEM176A, GLIPR1L2, GBP5, CEP85, H2AC25, CHTF18, ARL14EP, CRYBG2, ACBD7, LAD1, CLSPN, SLC5A1, FANCA, CCDC74A, KIFBP, SKOR1, ST8SIA2, H3C6, EEF1A2, SOD2, SLC35E4, LAMB3, CCNB2, TMEM176B, RRM1, FOXA1, SLC25A22, RPS6KA2, CDCA8, NCEH1, PLCXD1, ZNF704, SLC24A2, ANXA8, IL15RA, HLA-DRA, LRRC43, PPP1R9A, PRIM2, SLPI, H4C13, THY1, GJB5, NFASC, SLC28A3, CCDC34, RBM14, CDCA3, PMAIP1, ZFP36L1, BOP1, CCNB1, ADTRP, HHIP, ODF2, NALF2, PEX5, SLC5A8, NAALADL1, CDO1, CD44, BBC3, B4GAT1, CARMIL2, CAMSAP3, HOXC10, CKMT1B, AKR1B10, CST3, HCAR2, PALM, NOCT, CLDN8, KLK8, CIMAP1B, ACOT11, SPRR1A, GABARAPL1, ABHD8, ARHGAP11B, SLF2, HEATR3, TMEM51, NCR3LG1, H2AC13, HSD3B1, FANCI, MCM4, ACP7, GABRP, CYTIP, SLC6A14, TACR1, ZNF185, ABCA12, SLC2A10, HEBP1, ETNK2, SGIP1, NIN, TNNC2, CENPK, DOCK2, HMGA1, SAC3D1, ZNF714, NECTIN4, CCT5, PNPLA3, C1QL4, MMP9, PTBP1, NEK5, DNAI4, CYB5A, SF3B3, CALB2, RET, RGS11, COMMD6, MPP4, PIK3IP1, BARX2, RAB29, COQ3, GEN1, H2BC9, NCLN, SELE, KLRD1, S100A7, PLEKHB2, FKBP9, EXOSC9, HEXA, PLEKHG4B, SPRR4, TRIM7, SPDL1, KLC3, H2AC15, FOXM1, ELF3, SCN3A, PRSS27, DONSON, LDAF1, CTNNA2, GABRA5, TYRO3, PLEK2, P3H2, H2AX, SPSB1, PPP1R3F, MPHOSPH9, SACK1A, MYL3, CCDC88A, SHISA2, AWAT2, KLK11, ZPR1, ZIC1, SYTL5, EXOSC10, CCL13, GREB1L, HPCAL1, HARS1, OPN4, PMP2, SMAGP, WBP1L, H4C2, KDELR3, IFITM3, GNG7, TMEM132E, GGT6, PCLAF, DSG4, PLEKHM3, DEPDC1B, KLHL29, SUMF1, INCENP, RBP1, ELANE, MYBL2, IL11RA, LY6K, POLQ, KY, TBXAS1, GINS3, BORCS7, SPHK1, H2AC12, PODNL1, RHCG, FEN1, TP53INP1, AIF1L, SLCO2A1, SPTSSB, MLPH, RDH12, H2AC21, DSG3, ARPC1B, CHRD, OMD, LAPTM4A, C20orf144, JAM2, NUP155, METTL9, RYBP, GPSM2, RIMS2, ANKRD22, CNIH3, KNL1, LRP5, INTS7, IFITM2, PPIP5K2, ZNF670, NUTM2D, SMC1A, NUDT10, LMCD1, OR51E1, PDC, COL15A1, KPNA2, EHF, ACSS1, SHCBP1, EIF4EBP3, FCGRT, SGO2, TEX264, IGSF10, NELL2, TRA2B, MYBBP1A, FOXF1, RRM2, ECT2, SLC39A2, BTG2, ORAI3, EPN3, MATCAP1, HCN1, AGPAT5, SCARA3, SLC25A5, MCHR1, RNF223, MLLT11, ORC1, CCDC121, H3C3, CDKN1A, SERPINB2, EZH2, PLAAT3, ATP6V1G3, PKP1, SELENOP, NUP88, HYAL1, PIEZO1, OSMR, CCL11, SACK1B, PRSS12, EHBP1, MUCL1, SSRP1, ALDH3B2, TAGLN3, FGFBP1, CFAP119, H2BC17, AMD1, FAM110B, SCG2, RAC3, ARID5B, SLC2A5, WDR77, GPR132, TCP1, CD40, CD200, CCNF, GINM1, ADGRF1, TSPAN5, SHTN1, CYP27B1, ECM2, CYFIP2, SLF1, GCAT, PLP2, ZNF93, SPC25, FOSL1, SPRR2D, HSD11B1L, LATS2, HTR1B, GPD2, DCHS2, GINS2, SUSD5, SLC35F1, NCAPH, CYP4F22, FDPS, UCN2, SSR3, TUBB4B, CBLC, TOP2A, DMC1, GLYCTK, NCAM2, GAS6, RPAP3, PRC1, PNLIPRP3, EXO1, MSN, GMNN, CENPQ, LRRC38, XKR9, TEX15, IGFL1, USP31, PDE1B, MPPED2, TROAP, H3-5, TLCD2, GNPTG, PLPPR4, NAA15, CCSER1, SCD, LBR, MYH8, ORMDL3, CYP4F3, KIF18B, ALYREF, AURKB, PPT1, ADM, PLCH1, KCNB1, ZC3H10, CCDC170, C9orf40, SACS, MTCL3, NCAPD3, SLC1A7, CENPF, BMAL2, DTX4, RARS1, IGF2, RUMY3, SRSF2, UAP1, CEP152, SP7, CDC25B, HEY2, ENOSF1, CNGA3, CHEK1, FANCB, PTK6, NFYB, OCIAD2, TP63, RBL1, TMEM8B, SLC6A6, RRAGB, MPZL2, BZW2, CREG2, SLC37A2, SYT13, MOK, JAG2, POU2AF3, LCN2, ATRIP, FSCN2, OSBP2, MET, ADPRM, KLK14, FAM161A, CDK1, PFDN5, GABARAP, KIF24, SPTBN2, CD274, OS9, ITGB6, MORN3, KANK4, LCE2A, PA2G4, CCDC69, TRIM29, AIFM2, XDH, KLF17, PCDH15, LIPT1, KLK10, ATAD2, CNOT12, MARCHF2, TEDC2, FGF7, E2F2, CDC45, LCE3D, SMO, SHC2, ADH4, ADGRD1, RBM43, CAVIN4, UHMK1, CORO2B, LMNB1, PPARGC1B, S100B, STEAP3, ZHX2, ACSBG2, TFDP1, SPART, GPRIN1, CCNE2, ATP8B4, RNF157, PCDHB2, SORD, MYO10, FXYD6, DCBLD2, TGFA, KLK7, TINCR, KCNN4, LIG1, C1RL, COL12A1, RGS4, MT2A, BUB3, KPRP, NEURL1B, SH2B3, CNN2, CD96, KNSTRN, MALL, TTC22, NRM, RGN, DNAH7, CPNE5, NEIL3, PLD3, RUVBL2, LAMB2, SPINK6, PPP2R2C, DIPK1A, DMGDH, GALNT13, SEC63, TK1, CDSN, CCT4, HAUS6, BARD1, ANO9, CCDC150, ZNF85, IGFL3, CD302, MSH5, MPDU1, NASP, S100P, JAK3, RECQL4, WWC1, RELCH, SFRP4, AQP3, IFNGR1, PLAC9, TUBB, ZNF90, DRP2, HROB, H2BC11, USP13, BICDL1, NOTCH1, EPCAM, B3GALT4, RSU1, MPP3, ARHGAP20, SGO1, ANKRD18B, IL12A, TPRG1, ITM2B, RGS17, RNGTT, TNFSF18, SEMA5B, CHRDL2, HOOK1, PDCD1LG2, ZNF492, TMEM156, LYNX1, ADGRG7, MAB21L4, CRYGS, TREML4, SULF2, PALD1, RUMY1, ARRDC4, SYNGR1, CD9, PHLDA2, H2BC15, TPT1, CYB561A3, HOXD13, STIM2, KIF1A, SQLE, SPNS1, AMTN, NOP58, IQGAP1, SERPINB5, FBXO43, INSR, F2RL3, TOMM40, WIPF3, COL22A1, CS, STK26, MYO5C, DNASE2, SPIN4, CFD, MGAT3, BRI3BP, ITGB4, BEND3, BRCA1, CLN6, CTPS1, SLC46A3, RIC3, RTTN, PIEZO2, OIP5, DAZAP1, HSPA4, CTSF, MMAB, PTK2B, PTX4, PHF19, CD99L2, UAP1L1, SLC9A2, CATSPER1, SACK1C, PARP1, MACROH2A1, HSPD1, RPL22L1, CCNE1, ANLN, MXD3, BAZ1A, NLRX1, H2AC14, ANXA10, RNF43, TSHR, ZNF730, HAP1, EBF4, MICA, RIPK4, TUBG1, BNIPL, TMSB15A, C1GALT1C1, RPS19, PCDHB9, PAG1, BTLA, MYH10, EXPH5, PPP2R2B, HAS2, B4GALNT1, TRIM55, PEBP4, SYTL1, SEMA3B, TTK, H3C14, CDCP1, DUSP7, C1orf116, WDR76, SELPLG, CGB5, KRTAP2-3, MIS18BP1, RINT1, FMO4, SERPINB4, TMEM201, MIS18A, NT5DC2, CCT8, ZNF483, GSC, SRM, TMEM158, MLKL, EDN2, RIBC2, CCDC68, SGTB, STRIP2, SPRR2E, SPRR1B, NTSR1, SLC25A10, VGLL3, PI3, SELENOI, RNASE7, S100A14, RORC, CCDC198, PRSS8, NOX4, TEX9, DPYS, ADARB1, CEACAM5, SIPA1L3, RFC3, VAMP5, CPQ, SLC2A6, LRP10, RPS27, RAB11FIP2, EIF2AK4, FUT3, COL21A1, CCIN, CD163L1, COL4A3, DEF6, STARD4, RPL39L, H6PD, RHEBL1, H2AC16, ABCA10, TOR4A, KIF14, EPS8L1, MCM6, HLA-E, PUS7, PCOLCE2, ITGA2, JPT1, CARD18, RASEF, CSPG4, INHBB, PPIL6, SHOX, MACC1, PRLR, RHOV, MIF4GD, DCC, ELOVL7, H1-6, FANCM, KIF22, PAFAH1B3, IFNLR1, GTSF1, CCDC18, MCM3, TRAIP, STMN2, WASF1, LRRC7, UBA6, TPX2, CD93, CPNE7, RPL41, SOX11, CCND3, KRT23, CHMP4C, CCDC15, TIPE1, BDH1, PRELP, ARHGEF39, GRIP1, DYNLRB2, MCM10, CFHR1, H2BC5, C8orf34, TACC3, SH3PXD2A, CCNA2, ENO4, CPAMD8, LAMA3, DSC2, ZWINT, GLCE, MYL5, WRAP53, SERPINB9, PUM3, PRSS22, CACNB4, GJA4, KIF26A, ETV4, ZSCAN31, CCDC80, TMEM150A, COL16A1, SYNPO, FGF10, APOLD1, MAP1LC3C, AOX1, RAD51, CST6, RGS7BP, FDFT1, GAL, ERICH2, YPEL3, PSAPL1, CAV1, WDHD1, HTR2A, SMC4, FANCC, IKBIP, EPHX3, SMS, VIM, FMN2, SLIT3, JCAD, PCDHA7, DNMT1, PLA1A, ETV7, VAMP8, CD14, TPPP, CEP83, DSC3, MAN1C1, TRAP1, FNDC1, PRIM1, SIGLEC15, PABIR2, VGF, SKA2, MFSD2A, DAPP1, CDCA4, TOM1, CEP126, WNT10A, CREG1, MYO5A, TBX2, TSPAN13, RDH10, IFTAP, CERS3, SLC15A3, ESRP1, C21orf58, PSRC1, CCDC190, FBXO6, LSR, GPR75, POLD1, HEYL, SCEL, SRSF1, ZBED3, DYNC2LI1, AREG, S100A2, REEP4, SFMBT2, GPR17, CGB8, MEGF6, KCNJ12, PRKAR2A, CKS2, PLP1, NNMT, H1-3, RAD54L, CEP55, CFH, CHAF1B, RHOBTB1, SLITRK5, TEDC1, PCSK5, IL36RN, B4GALNT2, SPTLC2, ACP5, NCAPH2, DTL, TACSTD2, PRKDC, SCFD2, IL1RN, ARFGEF3, SNRPA, DHFR, RTN4R, DARS2, TNS4, SFRP1, ACVR2A, DRAP1, MZT1, FAM111B, PPP1R14B, RFLNA, CD70, CPB1, KCNT2, FBXO5, SFXN2, H3C12, EIF4E3, LEPROT, MAF, SPMIP5, TRIM28, SACK1D, IQGAP3, DKK2, TMEM40, NEK9, PROM2, NIPAL1, XRCC2, PLAAT4, C1R, C3AR1, FMO1, TNFRSF1A, LRRC4, CRELD1, H3C1, HMGB3, THPO, RMI2, NUDT8, SERPIND1, BRIP1, PROC, RUMY2, KCNK15, MMP12, POLD2, SIM2, LURAP1L, EAPP, MAP2K5, TMPRSS13, FRYL, MICAL2, PLCZ1, NRG2, FANCD2, APOBEC3B, ANKRD24, LYPD1, PDGFRB, JDP2, SCARA5, IL21R, DBF4, ATAD3B, ACTR3, TMEM229B, OPRL1, MSH2, ECH1, CENPN, MKI67, GPR3, PAPPA, KIF18A, H3C11, WDR31, ZNF726, CAMK2A, PIM1, KIF23, KIF11, FUT2, CKAP2, FSIP1, INSYN1, NUPR1, COL4A4, ADAMTS5, SERPINA1, EVPL, LPXN, PAK1, ATP6V1C2, INA, CYB5D2, SLC12A7, NUP210, B3GNT3, PGRMC2, SLC48A1, SNX33, SERPINA5, PAX3, HYDIN, SHC4, GPR87, DMXL2, E2F8, STK24, FAM111A, SEMA7A, TM2D1, ACBD4, CSMD2, CACNG4, LRWD1, TCERG1, PITPNM3, RPL31, CEP72, CXXC4, GJB6, MCM8, C5orf34, CLEC1A, SERPINA9, ANKRD37, WFDC5, PLCB3, CD74, HOXD10, PEG10, USP1, C16orf86, GJB3, H2BC18, NUSAP1, KRTAP4-12, CCRL2, FXYD3, CDC7, SMTN, ABCA9, GIMAP2, C1orf167, TBCE, TUBA4A, GPR65, CYP4V2, MYB, NUP58, PCDHAC2, CWH43, PBK, MAPKAPK3, NBN, SFN, E2F1, ACKR3, LGR5, PSAP, HTR7, CORO1A, TLDC2, GPX2, CALB1, DHX9, DHX58, APOL3, CNIH2, HERC3, ITGA11, SPINT1, HOXD12, LYPD3, PPFIA3, C3orf52, H3C7, LYRM9, LRRC45, CAPNS2, GPC4, DHCR24, CA11, KRT14, SMC2, VSTM4, TMEM221, IL15, FAIM2, TOMM7, DDIT3, G2E3, CDKN1C, DRAXIN, TP53I11, MCM5, HSD17B8, CDC25C, SLC20A1, CENPP, CSF2, GSDMA, SH3KBP1, PNMA3, ESM1, CSTF3, ELAPOR2, ODAD2, DDX11, HMGCS1, PODXL, ADGRF4, WNT4, H3C13, NRCAM, EPAS1, ERI1, MTFR2, SLC15A1, TOMM34, ERI2, SATB1, SCUBE3, H4C8, ADISSP, CCDC138, STMN1, CIDEA, NCAPD2, GPAM, JHY, PARPBP, H2AC11, ADAM19, ARHGAP18, LRRCC1, HBEGF, PHOSPHO1, DNAJC9, H2BC21, TM2D3, DNAAF11, WNT7B, MORN2, MMP16, MYEOV, PLXNA2, POLR2F, KCNJ4, SLC40A1, INAVA, SSX2IP, SUCNR1, PLK4, RAD1, ARHGAP11A, MAB21L1, DBF4B, RGS22, SAPCD2, ABHD3, OTUD1, ESRP2, RUMY4, TIPARP, TUBA1B, FREM3, SYT16, RFX8, XKRX, UCP2, H3C8, KIF2C, CHAF1A, KNTC1, APOL1, MXRA8, IRX4, DACH2, COPB1, CAPN6, LGALS7B, EBP, IDI1, PRKN, KRT75, CPEB1, FCRLA, RHBDL3, TCERG1L, ING4, NUP188, LRR1, TMPRSS2, ARHGDIB, FBXL16, CDK15, NSG1, TRNP1, TAFA2, IFIT2, SUV39H1, PITRM1, ILF2, TIMP2, CLDN4, CDCA2, PCDHGC4, CSTF2, MAPT, MYBPH, RAD54B, LRP2, RASA1, THEMIS, KIF20A, LIMD1, FMO2, LMNTD1, KLK5, VGLL1, BIRC5, TNFAIP2, CDC42BPG, HLA-DRB5, CNMD, ZCCHC24, ACOT7, HYLS1, H2BC13, RELT, SH3TC2, HNRNPH1, CSE1L, FRMD3, GALNT3, REXO1, NRGN, MASTL, SRPK1, APOL6, YPEL2, EFNB1, PLCG2, RANGAP1, PSD4, BSPRY, CPE, SLC44A4, LCE6A, EGF, PMP22, DIAPH3, ADGRG1, FOXO1, SERPINB13, FBLN5, PIMREG, C1QTNF2, C8orf58, XRCC3, HNMT, IL1B, WNK2, INMT, INSYN2B, ATP8B1, ARHGAP33, H2AC19, VIT, FTH1, CPLANE2, PLSCR4, POF1B, CEP170, VSIR, SH2D5, RNASEH2A, TICRR, TRMU, SLC39A1, KRTDAP, HELLS, LIPH, DLAT, SPRY1, SERPING1, CDCA7, SGPP2, COL17A1, GLRX3, PLBD2, ASF1B, ISCU, XPO4, ETS2, KRT6B, HLTF, C2orf76, PBRM1, SLC25A32, C6orf141, RNF103, TENT5C, MYPN, ARHGAP22, NEBL, CCL8, S100A7A, ST8SIA5, CD200R1, CDC6, GLYATL2, FABP5, EME1, ZBED2, HEPHL1, C18orf54, FBXO36, DCK, GUF1, DLL4, NSD2, PLA2G5, MTMR2, TIMELESS, ATP8A2, RARA, MYL10, TONSL, SPINK5, CHRNA9, PANK1, IRF6, EPHB2, FBXO44, ARHGAP40, SLC6A2, RPP25, S100A8, DIO2, NOP56, SEC14L5, ENPP1, OSR2, BIK, ASPM, OVOL1, ZNF750, LACC1, TTL, LIPG, ZNF724, DOCK10, POC1A, RBMX, GRHL2, ELOVL3, ACKR1, FKBP5, CAMK4, DRD1, SCLT1, GDPD5, PLA2G2A, POP1, ARSI, PTH1R, KLHL24, RFC4, THNSL2, IGFBP4, ARHGEF16, LCP1, NUP35, TSTD3P, OVCH1, TMEM59, CENPI, ARHGAP28, POLA2, GBX2, ZNF695, TRIM36, ZBTB44, PNMA8B, CKAP5, CLIP4, MMP1, VRK1, DUSP22, ESAM, HNRNPM, NAA25, H4C9, TMPRSS4, HMGCR, H2BC3, BCL2L12, RIMS1, COL8A2, ITPKA, TCIRG1, DHRS7B, LYPD6B, GAS2L3, CYS1, NMNAT3, DOK7, PLCH2, RCSD1, LRRC59, PRPS2, FBXO32, CYP1A1, RACGAP1, GNA15, NOS1, PUS7L, PSMD2, CEP128, LGALS7, LAMTOR4, NES, ATP2C2, SCNN1B, DHRS11, SACK1F, TRIM24, LEP, BRINP1, DNAJC22, SPC24, EFNA1, KIF17, GYG2, SMPD4, UBE2L6, PFKP, TPM3, LBH, HNRNPAB, CCK, DOK6, NUP205, PPIL1, H1-1, SLC22A23, KIF4A, SPAG5, DNMT3B, TFCP2L1, PDE11A, TRIL, APCDD1L, CGAS, CENPU, EDNRB, LARGE2, GLIS2, POLE2, TUSC2, DDAH2, SPNS2, DTYMK, GSAP, CACFD1, SAMD11, AURKA, RPS11, CSF1R, PSMD1, NDRG1, MCM2, CENPA, ITGBL1, CIP2A, ITGB8, BORA, CCT6A, EFR3B, CNTRL, RAB3D, ADH5, CCNJL, PLEKHB1, ASIC2, AK8, TMEM45B, NAP1L4, ADH1B, NCAPG, CABP4, MEGF8, ARMC6, C6orf15, ZNF367, RPS6KA4, PRDM6, LZTS1, H3C10, PCDHGC5, NUP93, SIRT3, XPO1, MR1, FIRRM, RGMA, AP1M2, BRCA2, NRAS, ADAMTS13, CALM1, ADRA2A, DCAF13, PHOSPHO2, LIPK, TRAPPC6A, SLC8B1, TJP2, KLK13, KBTBD8, CLTC, PRICKLE1, DEFB1, ASPHD2, MYH1, PEAK1, CADM3, SERPINB3, WWOX, HEXIM1, CCDC148, C4orf46, ACSL4, CDKN2D, H2BC12, H4C4, NDC1, KRT6C, HAUS5, RRAS, PCMTD1, A2ML1, SYF2, PTGES, THRA, TUBA1C, CENPL, SURF1, ARC, ABLIM3, TCF19, GPC3, LSM4, PPAT, TYRP1, TLE2, ABTB1, THOP1, IL10RB, MYO7B, DSC1, RGS7, TM4SF20, MMS22L, SANBR, ADAT2, C2CD2, BST2, ZNF362, TOB1, CD55, MND1, MYH14, CALML3, FRMD6, COL6A6, MCOLN2, ANXA13, UST, RFWD3, SFPQ, FABP4, GGH, MUC15, SLC29A4, KIAA0586, FH, ITGA3, MAP6, TJP3, PIGBOS1, LMNB2, SIX2, TELO2, ARL6IP1, POU2F3, MVK, USP7, IFI44L, KIF15, DLGAP5, RASAL1, BCL2L11, ATAD3A, NUCB1, BEND7, SRL, C3, NEK2, MYCBP2, DNA2, PDSS1, NAV2, C11orf91, CENPM, CDC25A, RTL9, AUNIP, ADGRL1, ESCO2, HOXB9, CCDC102B, FAM241A, ACAT2, SPRY4, CCL2, TARBP1, GAA, B3GNT8, CLDN7, GK, COTL1, FCRLB, FOXO4, PTTG1, UHRF1, MYBL1, DEGS2, KRT17, SNAP25, PGP, KIAA1549L, NFIB, HOXB7, PARD3B, KRT81, NUP85, MCM7, TCHHL1, TICAM2, NUP50, PKMYT1, CRY2, LRRC8C, ACLY, TRPM3, GLIPR1, FAM180A, PDZK1, SLC4A8, ST6GAL2, NDE1, GPR137C, CENPH, LAMA2, APELA, H2AC7, LY6D, ELOVL6, GJB2, ISG20, MGARP, FAM86B1, PSMC3IP, TMEM216, IGFBP5, INSIG2, MVD, LHFPL3, MAD2L1, TMEM129, GAS1, PLEKHG6, GJC1, STAG3, GPR108, KRT6A, TNFAIP3, DPF3, COL26A1, REEP1, ELAVL2, FSCN1, CSF1, NOD1, PLS1, TMC6, CYP2S1, ZDHHC14, MSRA, RFC5, DEAF1, HOXD11, TM4SF1, ITPRID2, ZNF219, TMEM132B, GSTCD, KRT5, PDCD11, SMOC1, ACKR2, IFIT1, SLX4, LTK, NDP, SLC39A8, DHRS12, PNP, C2, CTIF, SYK, KDR, ATF4, MYCBPAP, CLN5, CBX7, ITGB2, CLASP2, PGLYRP4, LPAR3, AZGP1, ASS1, PTCH1, VRK2, SPTB, SH3BGRL3, SDR16C5, CBX5, PRXL2B, CCNA1, KATNAL1, GZMK, PTPRN, COL7A1, ASB9, E2F7, XKR4, TMTC1, POLE, NRIP3, RPP40, RHOD, LPAR5, TOPBP1, PAICS, EPHB1, CHAC2, ADAMTS16, ULBP3, RNF39, IL36G, DKC1, GPAT2, WDR62, NUDT15, TLX2, PODN, EHD4, CAPRIN1, GALE, WNT5B, GOT2, PC, DSN1, ASRGL1, RAD18, MFAP2, ESPL1, ZDHHC23, SECTM1, PEX11A, NEFM, VTCN1, GABRQ, UBE2B, NQO1, TMEM233, SLC7A2, FGL2, ZWILCH, PPP2R3A, RAB27B, ANKDD1A, WIF1, ICAM1, TF, THBD, KIF20B, H3C4, CD22, IFI35, C1orf115, MYO15B, PCYT2, ITIH5, CNPY4, FARSB, GINS1
Column: 6918797.f1.xlsx-EDGER_biotype_8EOADv_16CTRL-Symbol

Genes (21): DNMT3B, SFPQ, MTA2, LSM7, ZBED3, LSM4, TGIF1, HDAC7, EXOSC8, SMARCA2, HDAC4, EXOSC4, ARID4A, DNMT1, RBBP7, KLF11, TRIM28, ZFP36, SAP130, ZBTB16, MYB
Column: 6918797.f1.xlsx-KLF14_edger_biotype-GeneID; 6918797.f1.xlsx-KLF14_edger_biotype-Symbol

Genes (21): HSPA8, JUN, BRCA1, CHEK1, SFN, CCNB1, CCND1, CDK2, CHD3, PSMD2, C3, UBE2N, BCL2L1, MYB, DIPK2A, EPS15, PSMD14, CITED2, SRC, ERBB2, NCOA1
Column: 6918797.f1.xlsx-TRIM59_edger_biotype-GeneID; 6918797.f1.xlsx-TRIM59_edger_biotype-Symbol

Genes (478): COX7C, MCCC1, H2AC14, OCIAD1, H2AC11, KIFC1, CRBN, ARFGAP1, ORC4, KCND3, FLII, SMYD3, XXYLT1, LIMCH1, NUSAP1, MFRP, H3C1, SLC1A2, MAX, OLFML2A, PPIL3, FMOD, DST, ATP6V1E1, H3C3, FAM111B, CKAP2, CCDC66, H2AC13, NPLOC4, ELP2, ADAMTS5, HNRNPD, FBLN7, XRCC2, VCAM1, BRCA2, MTMR10, EXOSC10, POLR2G, METTL26, APCDD1L, EXOSC8, SERPING1, H2BC15, ZWINT, PAICS, ASS1, AURKA, CKAP5, ADD3, CENPF, TACC3, MELK, TXNIP, SUSD5, CENPN, CCDC85B, IL7R, SYT14, RNH1, PIN1, STX8, PSMC6, TPX2, NBEA, BZW2, H3C11, MRPL21, SPIDR, C3orf70, CD24, ANXA11, NT5DC3, H2BC17, PSMB4, SEMA7A, TMEM158, MED16, COPS3, GAK, DROSHA, BET1L, ATP5F1B, SRRT, COPZ2, PSMD6, TMX3, PPP2R1A, EPHX1, SPDL1, GSC, GEN1, AHNAK, H2AC4, STOML2, PAFAH1B1, PTTG1, TPST2, NFASC, B4GALT4, RNF150, SCYL1, SPC24, NOSIP, IFI27L2, E2F7, SERPINB7, SS18, IQGAP3, PFKP, RFC3, TNFAIP2, GGH, FAM43A, GMNN, MTIF3, LTA4H, H3C10, PDCD4, ANO10, MRPS28, ITGB8, SEC13, COTL1, MPHOSPH6, CCDC12, MRPL37, CDK15, PALM, TACSTD2, CDCA8, TOP2A, MYLIP, DCBLD2, OSR2, LDB2, MPEG1, SNF8, PRC1, RFX8, SRGN, CCNC, TNIP1, CARM1, HNMT, H4C13, LYNX1, MKI67, ATOH8, AP2A1, DEPDC1, TBCB, H2BC13, NLGN1, RHOBTB1, DRG2, ZNG1B, WARS1, H2AC8, TIMM50, CUTA, TXNL4A, CISD1, SERTAD4, AFF3, INHBB, H2BC14, KIF11, SCFD1, PKNOX1, TPM3, CCT7, ECT2, GRIA1, RAD51AP1, PRICKLE3, PGRMC2, CENPK, PGD, CFD, SIL1, GNL3, ABCE1, TSPAN13, EPHB2, STMN1, BNIP1, H1-1, COL15A1, NNT, CCDC152, TUBB3, NOP58, FAM107B, NRIP3, TRA2B, CEP55, CYS1, SACK1D, ORC6, ANLN, PSORS1C1, C19orf53, BUB1, UBASH3B, CCT3, UROD, GTF3C3, RPLP0, ZNF704, AURKB, ATP8B4, FIBIN, CCL2, WASHC3, ADH1B, MLLT3, TCF7L2, FDPS, FLOT1, SEC24D, FGF5, PTPRK, ADRA2A, UNC5B, VIT, NDUFA9, BRIP1, CDC20, PRMT1, SRC, H2BC12, SYNGR2, ATP5MJ, IFT38, PMCH, PARP6, SPRY1, PPP2R3C, PCOLCE, COL8A2, BRCA1, SMC2, H4C4, MRPL52, HAPLN1, MLX, CDCA2, UHRF1, TRIM59, NSD2, NTMT1, UBFD1, KATNA1, TOM1L2, UBE2I, TMEM219, MGST1, LAMB2, H2BC11, AP1G1, KCTD15, NES, USP7, PLAUR, VPS25, GRIP2, CKS2, GORASP2, TENT5C, WBP2, ARHGAP20, STIP1, FIGNL1, PEX3, DAPK1, GINS1, ARHGAP11A, PREX2, SH2B3, NDUFV1, POLR2E, APEH, KNL1, PDCD5, ING4, EIF6, PITPNM3, SCARA3, KNSTRN, SEC23B, CPE, PSMD4, BRI3BP, DPH5, H3C2, EIF3G, EXOSC9, PLSCR4, TENT5B, NCEH1, SYNPO, HSPD1, TTI2, CHN1, NAPA, TYW3, TMEM147, H3C13, PAIP2, MCM4, PLXDC2, PDLIM2, INA, C11orf87, NETO2, H2BC9, IFT80, POLQ, IL6, FAM86B1, TLK1, BIRC5, H2AX, NEMP1, BIN1, KAT8, SMARCB1, CIMIP2A, COMMD6, CTHRC1, YPEL3, MRPL48, SKP1, ARHGEF2, PSMB5, FBXO5, H4C3, DPF2, ACIN1, PITRM1, CDC6, NRDC, MED4, SPECC1, ITIH5, MET, SLC40A1, DPH6, CMAS, PSME2, MCM5, HSD17B10, NEGR1, CERS2, DPP3, FYN, IDH3A, STK16, UBL7, ETFA, H3C8, TNFRSF19, CDC25A, SH2D5, GUK1, LCORL, SDC1, SETD6, IFI6, PODXL, GAS2L3, CUX1, NPTX1, FRMD3, STIM1, STMN2, SHCBP1, ESM1, ENOSF1, CIT, AGPAT5, MAPKAP1, SGCE, TSG101, ZNF367, BMAL2, TUSC3, SPG7, CENPI, PSMA7, ADM, MAF, HNRNPK, GFRA1, H3C4, NDUFB2, SLC4A2, H1-3, HDAC2, ZBTB35, HMOX2, PLK4, PRMT5, DKK2, SLC25A39, HELLS, ZNRD2, ALDH7A1, LIMK2, CENPU, NATD1, MKX, TYRO3, FXYD5, MT1E, FNDC1, RRM2, BUD23, H1-5, TALDO1, PARD3B, SSX2IP, SPAG9, ATL2, POU5F1, KPNA2, PEG10, TLCD2, FJX1, GAS1, GTF2I, CSNK1E, CDCP1, ARHGDIB, TIPE3, CAB39L, TM2D1, LPXN, SKA1, CASP6, H2BC3, IL11RA, GIGYF2, CD9, CENPA, ATP6V0B, H3C7, SMS, KRR1, CDK5RAP1, SBSN, HBEGF, H2AC7, DHFR, TMTC1, TPRKB, CEP170, SLC39A8, ATAD2, RNASEH2B, PSMB3, AKR1B1, ELAC2, GSR, CPSF3, ARRDC4, RBM5, APOL2, H2AC12, ASPM, CDK1, SF1, DNMT1, SNRPA, HLCS, MRPL28
Column: 6918797.f1.xlsx-TSS-gene

Paper: PMC5904768 (part 2 of 3)
